Paper: PMC10719005
Gene lists read by software from the paper's tables and supplementary files (Rummagene). Names were converted to human gene symbols, whatever the organism studied; row order is not kept.

Column: SCI2023-8722803.nxml--Markers
Genes (11): ALCAM ABCG2 CD200 CD24 ITGB1 CD34 PROM1 CD44 CD9 ITGA7 ITGA6
